Paper: PMC7695487
Source: Rummagene, which extracts columns of genes from supplementary tables. Genes are given as human symbols even where the study used another organism, and not in the table's order.

Column: 2421631.f1.docx-2-Symbol_name
Caption: Table S1: Compound database of Tripterygium. Table S2: the GO and KEGG analyses on Triptoditerpenic acid B-DKD cotargets. Table S3: compound-DKD cotargets. Table S4: the GO enrichment analysis based on compound-DKD PPI network. Table S5: the KEGG pathway analysis based on compound-DKD PPI network. Table S6: the GO and KEGG analyses on Triptoditerpenic acid B and DKD cotargets. Table S7: the GO and KEGG analyses based on compound-DKD PPI network using WebGestalt. Figure S1: matching of target genes between DKD and TwHF  Click here for additional data file
Genes (44): ACHE ADH1B ADH1C ADRA1A ADRA1B ADRA1D ADRB2 AR BCL2 CA2 CALM1 CD1A CD80 CD86 CHRM1 CHRM2 CHRM3 CHRM5 CXCR4 DPP4 ESR1 ESR2 F7 GABRA1 GRIA2 GSK3B HSP90AA1 KCNH2 NCOA1 NCOA2 NOS2 NR3C1 OPRD1 OPRM1 PGR PLAU PPARG PRSS1 PTGS1 PTGS2 RXRA SCN5A SLC6A2 TNFSF15

Column: 2421631.f1.docx-2-Symbol_name_1
Genes (44): ADRA2A ADRB1 AHR AKR1B1 AKR1C3 ALOX5 C3 CCNA2 CDK1 CDK2 CHEK1 CTRB1 CYP1A2 CYP3A4 DRD1 GSTM1 GSTM2 GSTP1 HMOX1 IFNGR1 IL2 INSRR JUN KDR LTA4H MAOA MAOB MAP2 MAPK14 MAPK8 MMP1 NR3C2 PLA2G4A PON1 PPARD PPP3CA PYGM RXRB SELE SLC6A3 SLC6A4 TP63 VCAM1 VEGFA
